Paper: PMC4924702
Source: Rummagene, which extracts columns of genes from supplementary tables. Genes are given as human symbols even where the study used another organism, and not in the table's order.

Column: oncotarget-07-14125-s004.xlsx-SH_vs_C_1_5_fold_p_0_05-Supplemental_Table_4_Genes_differentially_expressed_in_A2780s_cells_2_0_fold_p_0_05_following_LY75_knockdown
Caption: were mostly related to altered lipid & amino acids metabolism (see Supplemental Figure 10). **Supplemental Table 4**
Genes (473): AADAC ABCA3 ABCA5 ABCA8 ACTA2 ACYP2 ADAMTS1 ADAMTS20 ADAMTS3 ADGB ADGRG6 ADRA2C ALDH1A1 ALPK1 ALX1 AMBN AMIGO2 ANK3 ANKRD1 ANKRD44 ANKS1B ANPEP ANTXR2 AOPEP AP4E1 APOL3 AR ARHGAP44 ARID5B ARMCX2 ARMCX3 ARMCX6 ARPP21 ART3 ART5 ASAP2 ASB5 ASRGL1 ASXL3 ATP11B ATP1B1 ATRNL1 B2M B4GALT6 BCAT1 BEND7 BEX2 BEX4 BMERB1 BMP7 BST2 C1orf21 CA3 CALCA CAMK1D CARD16 CASP1 CASP4 CAST CBR1 CCDC144A CCDC181 CCDC88C CCN2 CCT8 CD36 CD70 CD83 CDCA7L CDH10 CDH19 CDH2 CDK14 CDKL5 CEP78 CFAP52 CFAP95 CFH CFHR3 CHMP2B CHODL CHRNA3 CHST2 CHST7 CHSY3 CIMIP6 CITED1 CLDN23 CLIP4 CLUL1 CNTNAP2 COCH COL11A1 COL19A1 COL24A1 COL3A1 COLEC12 CRADD CRELD2 CT83 CXADR CXCL10 CXCL11 CXCL9 CYP2U1 DCN DENND11 DERL3 DKK3 DLG2 DLGAP1 DNAH14 DNMT3A DSC3 DSG3 EDIL3 EFNA5 EIF1AY ELL2 EMILIN2 ENPP6 EPHA8 EPHX2 ERAP1 ERO1B ESRRG ETS2 F2R FAM167A FAM184A FAM43B FAM47E FAM9C FBXL7 FGF23 FGGY FILIP1L FJX1 FLRT3 FOXN4 FOXO1 FSTL5 FUT1 FUT9 FXYD5 FZD4 GABRG2 GALC GALNT3 GAS2 GATM GBP1 GCG GLA GLDC GLI3 GNAI1 GNAZ GNG4 GPC3 GPC4 GREM2 GRIA2 GSG1 HAPLN1 HERC4 HFM1 HHAT HIBADH HIPK2 HIVEP2 HLA-A HLA-B HLA-C HLA-DRB5 HLA-F HLA-G HMOX1 HOXA10 HOXA11 HOXA13 HOXA9 HOXB13 HS6ST2 HSP90B1 HSPA12A HTR1F HTR2B HTRA1 IFI27 IFNG IGFBP6 IGSF10 IGSF3 IL12A IL20RB IL21R IL7 INPP4B IRAK4 IRF9 ISG15 ITGA6 ITM2A JAG1 JAKMIP1 JAZF1 JUN KANK4 KBTBD11 KCNMA1 KLHL14 KLHL24 KLHL41 KNDC1 LAD1 LAMP3 LBR LGALS3 LHX9 LIN28A LINGO2 LIPG LMLN LMO3 LOX LOXL3 LPAR4 LRIG3 LRP1B LRRC8C LRRCC1 LRRN3 LTBP1 LUM LURAP1L MAB21L2 MACROD2 MAP1B MAP2 MAP2K6 MAP3K15 MBD3L2 MCOLN2 MCTP1 MCUB MDFI MDK MEST MFGE8 MICAL2 MID1 MKX MMP1 MMP10 MMP3 MNX1 MPDZ MPP4 MPPED2 MRFAP1L1 MROH8 MSX1 MT1B MT1E MT1G MT1H MT1X MT2A MTSS1 MXRA8 MYEF2 MYLIP MYO6 MYPN NAALAD2 NAP1L3 NAP1L5 NAV2 NAV3 NCAM2 NELL2 NEO1 NEXMIF NFE2L3 NFIB NID2 NKX2-1 NLRC5 NLRP1 NOX4 NPFFR2 NPY1R NR0B1 NRG2 NRXN1 NRXN3 NUCB2 NUDT10 NUDT11 NUPR1 OCLN OLFM3 PALLD PARP9 PCDH15 PCDH17 PCDH19 PCDH7 PCDH9 PCGF5 PDE11A PDE9A PDGFD PDGFRA PDGFRB PEG10 PERP PLA2G3 PLA2G4A PLAC8 PLCH1 PNMA2 PODXL POSTN POU1F1 PPARG PPIC PPM1H PPP1R14A PPP1R9A PREX1 PRICKLE1 PRKCA PRKG1 PRNP PRR16 PSMB8 PSMB9 PTGR3 PTGS2 PTN PTPRC RABGAP1L RANBP3L RASAL2 RASSF2 RBM11 RBMS1 RBMS3 RBPMS RGS1 RGS13 RGS2 RIC3 RIMS1 RIMS2 RIPK4 RIPPLY3 RNASEH2B RNF150 RNF213 RNFT2 ROBO2 ROPN1L ROR2 RUNX2 RUNX3 S100A10 S100A11 S100P SAA1 SAMD4A SCHIP1 SCN2A SCN2B SCN3A SCN4B SCN7A SCN9A SCRG1 SEC11C SEMA3E SESTD1 SFRP1 SGCE SGCG SHC4 SHISA2 SLC10A4 SLC16A12 SLC16A3 SLC17A6 SLC1A1 SLC1A3 SLC22A23 SLC39A8 SLC4A4 SLC5A12 SLC7A11 SLC9A9 SLCO4A1 SLCO4C1 SLITRK3 SLITRK5 SLITRK6 SMN1 SNCA SORL1 SORT1 SOSTDC1 SP100 SPARCL1 SPINK2 SST STAT1 STK33 SUCNR1 SULF2 SYNE1 SYT17 SYT4 TAP1 TAX1BP1 TBC1D23 TBC1D32 TBC1D8 TBX1 TCEAL2 TDRD7 TEX11 TFPI2 TFRC THSD7A TIGD2 TMEFF2 TMEM100 TMEM117 TMEM170B TMEM98 TMSB15A TNFRSF14 TNMD TPD52L1 TRIB3 TRIM56 TRIM6 TRNP1 TRPC4 TSPAN19 TSPAN5 TTC17 TTC39C TWF1 TYRP1 UBA7 UCHL1 UFM1 USP43 UTP3 VGLL3 VIM VSNL1 WFDC2 WNT11 WNT16 ZAR1 ZDBF2 ZFHX4 ZIC1 ZNF185 ZNF462 ZNF493

Column: oncotarget-07-14125-s002.xlsx-Sheet0-Supplemental_Table_2_Genes_members_of_the_EMT_and_the_TGF-β_canonical_pathways_downregulated_upon_LY75_knockdown_in_SKOV3_cells
Caption: by strong suppression of some major EMT modulators, such as TGF-β2 and TGFβRII (see **Supplemental Table 2**)
Genes (34): AKT3 BMP2 CDH1 CDH2 FGF12 FGF13 FGF18 FGF2 FGF5 FZD6 GSC HIF1A INHBA IRF7 JAG1 JAK1 JUN LOX MET PIK3R1 PMEPA1 PSEN1 RUNX2 SMAD3 SMAD7 SMURF2 STAT3 TCF7L1 TGFB2 TGFBR2 TRAF6 WNT5A WNT7A WNT7B
